Paper: PMC8240109
Gene lists read by software from the paper's tables and supplementary files (Rummagene). Names were converted to human gene symbols, whatever the organism studied; row order is not kept.

Column: main.nxml--Day_Group
Caption: group, alloxan administration significantly (p < 0.05) increased the FBG level of the rats (**Table 2**)  Fasting blood glucose of female diabetic rats orally administered chromatographic fractions of Chrysophyllum albidum stem barkControlDCRDF1F3F4F5F7F9F10
Genes (6): F7, F10, F3, F5, DCX, F9
